Paper: PMC7260738
Source: Rummagene, which extracts columns of genes from supplementary tables. Genes are given as human symbols even where the study used another organism, and not in the table's order.

Column: 13073_2020_744_MOESM2_ESM.xlsx-S2a_Association_Regression-Gene
Caption: Asian, Native/Latin American, and South Asian (k = 5) was further estimated using ADMIXTURE [**2**]  Additional file 2: Table S1. The demographic information of TCGA PanCanAtlas cohort with separate admixture populations. Table S2a. Ancestry-specific cancer-gene associations discovered from multivariate regression analyses. Table S2b. Ancestry-specific cancer-gene associations discovered from rare variant burden testing (Total Frequency Test- TFT). Table S3. Frequency of predisposing variants in TCGA PanCanAtlas and gnomAD-non-cancer subset across all ancestries. Table S4a. Ancestry-Specific Predisposing Variants as identified from Supp. Table.2. Table S4b. Summary of somatic second hit mutations in carriers of germline predisposing variants. Table S5a. Statistical analysis of gene expression in tumor samples of the variant carriers vs. non-carriers within each ancestry-cancer combination. Table S5b. Tumor RNAseq variant allele fractions and the somatic second hit events in germline predisposing variants with extreme expression within that cancer type. Table S6a. Post hoc power analyses to detect rare-variant associations in an aggregation test using SKAT. Table S6a. Down-sampling analysis for PCGP and SARC (cancers with at least 5 significantly associated germline genes in the European ancestry). Table S7. Prior studies that report ancestry-specific germline predisposition
Genes (38): APC, ATM, ATR, BAP1, BLM, BRCA1, BRCA2, BRIP1, BUB1B, CDKN2A, CHEK2, COL7A1, FAH, FANCM, FH, GJB2, HFE, MAX, MET, MLH1, MSH2, MSH6, NF1, PALB2, PMS2, POLE, PRDM9, PTPN11, RAD51C, RECQL, RECQL4, RET, SDHA, SDHB, SDHD, TMEM127, TP53, VHL

Column: 13073_2020_744_MOESM2_ESM.xlsx-S2b_Association_TFT-Gene
Genes (39): APC, ATM, ATR, BAP1, BLM, BRCA1, BRCA2, BRIP1, BUB1B, CDKN2A, CHEK2, COL7A1, FAH, FANCM, FH, GJB2, HFE, MAX, MET, MLH1, MSH2, MSH6, NF1, PALB2, PMS2, POLE, PRDM9, PTEN, PTPN11, RAD51C, RECQL, RECQL4, RET, SDHA, SDHB, SDHD, TMEM127, TP53, VHL

Column: 13073_2020_744_MOESM2_ESM.xlsx-S3_gnomAD_P-LP_genes-Gene; 13073_2020_744_MOESM2_ESM.xlsx-S4a_PredisposingVariants-HUGO_Symbol; 13073_2020_744_MOESM2_ESM.xlsx-S4a_PredisposingVariants-SYMBOL; 13073_2020_744_MOESM2_ESM.xlsx-S4a_PredisposingVariants-Gene; 13073_2020_744_MOESM2_ESM.xlsx-S4b_SomaticSecondHit-Gene
Genes (9): ATM, BRCA2, BRIP1, FH, POLE, PTEN, RECQL, SDHB, VHL

Column: 13073_2020_744_MOESM2_ESM.xlsx-S5a_ExpressionEffect-gene
Genes (8): ATM, ATR, BRCA1, BRCA2, FH, GJB2, SDHB, VHL

Column: 13073_2020_744_MOESM2_ESM.xlsx-S5b_SomaticRNAseq-HUGO_Symbol
Genes (13): APC, ATM, BAP1, BRCA1, BRCA2, BUB1B, FH, NF1, PALB2, POLE, RET, SDHB, VHL
